Paper: PMC11734478
Gene lists read by software from the paper's tables and supplementary files (Rummagene). Names were converted to human gene symbols, whatever the organism studied; row order is not kept.

Column: 12931_2024_3093_MOESM1_ESM.xlsx-Sheet1-Unnamed_1
Genes (1457): NEK1, LENEP, USP32, THOC2, ZNF107, SCLY, USP9X, GANC, C5orf63, DNAJC27, ERCC6L2, DENND4C, LNPK, PM20D1, CBL, GNL3L, LRRC37A, LMBRD2, ZNF772, PRP4K, CCSAP, ZFP69, SUGP2, KIAA0753, MAML2, RELCH, DDX3X, SNX13, UBR4, HAUS6, ANKRD10, CD28, LSM11, CCDC39, RICTOR, MAN2A1, VPS50, CYP3A7, ZFP30, THUMPD2, SNX27, ATAD5, HACD4, UBP1, ZNF736, ZC3H7A, ZNF207, OTULIN, ZNG1F, SPMIP2, ARHGAP8, SCYL3, SGIP1, PCDH9, RLF, SNCAIP, LNPEP, MTBP, C21orf91, HEATR5B, AFTPH, SF3B1, N4BP2L2, KRABD5, ZNF674, C9orf72, ZBTB33, ZBTB20, NIPBL, ZNF585B, SLC2A13, SECISBP2, MKLN1, NEK7, SCLT1, STYX, DCUN1D4, MAPK8, SLC5A3, SIKE1, LUC7L2, SAMD12, PSD3, ATXN7, PTGDR, ATG14, VMP1, RNF212B, RTEL1, NPAT, ZNF540, CCDC102B, CHD6, ZC3HAV1L, HOOK1, GPRIN3, DOCK7, ZFP28, THAP6, ZNF484, WDR37, FRYL, TARBP1, UBR5, GRIK1, TFEC, MTOR, TXK, CA1, RSRC2, ZBTB10, PHLPP2, KCNMB3, ARHGEF12, ZNF91, UBA6, KLHL24, GNRHR, GAPVD1, RSF1, RYBP, SLC26A8, KATNAL1, TUG1, HIPK3, SWT1, SMARCAD1, SSBP2, ZNF347, ARR3, RC3H1, PLSCR2, PACRGL, BPTF, TACC1, EXOC4, USP37, ZNF724, PUM1, PHF6, MLYCD, BBS1, PLA2G2C, OR10AD1, CWF19L2, NOM1, TPR, CCDC30, USP3, CHD7, EPB41, TTBK2, ZNF749, RNF38, NCBP1, LTB4R2, ANGPTL3, ZSCAN32, PTPRJ, STARD9, ZNF718, CEP192, DHX36, TAS2R5, TMEM161B, ANK3, SMCHD1, ANKRD17, RBM28, CPEB3, SNAPC3, GEN1, KLF8, GUCY1A2, QKI, ZNF441, IKZF2, TAF1, STX6, PJA2, FAT4, GON4L, SLC35F5, DYNC1LI2, MIOS, GSK3B, CHORDC1, SYNE2, ZNF169, TBC1D32, CYP20A1, ZNG1A, SH3D19, VWA8, KLF12, NHLRC3, SMYD3, RSBN1, PGAP1, PPP1R12B, FOXJ3, PYGO1, PAPOLG, GPR18, SF3A1, WDR7, TLCD4-RWDD3, CEP57L1, SLC10A7, ZNF182, ERCC8, TMX3, YTHDF3, ERVFRD-1, SYNE1, RPS6KA5, CSGALNACT2, PRKCE, USP31, PARD6B, RBM41, CEP43, LIFR, DENND1B, HECTD4, ELK4, XIAP, ADNP, WASL, NAF1, TET3, AMMECR1, STK4, FAM228B, RBMS3, KPNA6, MARCHF1, PHTF1, ARPP19, TBCEL, WDR20, PP2D1, PIK3CA, ARMC8, CNOT6, CDK17, ZNF226, LINS1, KLC1, MASP2, NUDT13, RAB8B, PWWP2A, ZNF573, NFAT5, ZNF555, LTN1, AGGF1, ZNF559-ZNF177, GOLGA8A, MSS51, SPATA9, MECP2, SP3, HACE1, IL6ST, THRAP3, TTN, FAM186B, ZNF92, PRDM5, USP45, ZNF106, TAS2R20, TMEM170A, ZNF700, MAP3K1, MCM9, MCC, GXYLT2, ZBTB41, CHD4, LRRC19, ZFX, CLIP4, SRPK2, CERS6, PPP2R3A, TRPC1, ZNF587B, QTMAN, RP1, LRRC70, CEP68, DNAJC16, RBM25, PCNX1, VHL, CLEC19A, NRIP1, PTBP2, BNC2, PCDHGA6, DIP2B, BTLA, BACH1, ZMAT1, ANKDD1A, IGIP, PLEKHA3, RNF213, FAM120B, SIK3, IKZF1, SOS1, ZMYM4, FNDC3B, CYP7B1, SNTB2, SCAI, N4BP2, EPS15, ABCA10, SPDYE2, B3GALNT2, ZNF354C, TCP11L2, PTPN4, CD160, DST, DIXDC1, LRBA, RAD54L2, ANGPTL7, RBM27, USF3, NR3C1, NAALAD2, RBM4, KCNIP4, ARAP2, ZGRF1, DOK6, SMAD4, POLQ, ATG2B, SLC9B1, NOXRED1, OR2A7, USP49, SCYL2, FAM199X, MIB1, KANSL1L, ZC3H12B, ZNF878, NGLY1, STX7, ESCO1, TNRC6C, TBC1D9, GPRASP1, ARL5A, ERCC6, EPB41L4A, FARP2, ZSCAN20, ZNF514, RAPH1, ZNRF2, TLR1, ZNF155, CAMK4, TSTD2, SLC30A7, PMM2, CELF1, SBNO1, RBM12B, ZNF529, VCPIP1, KLRC4-KLRK1, FCHSD2, AVL9, ZNF721, SOS2, POU2F1, KIAA0232, LHX4, RASAL2, CCNJ, PRKCH, ZNF790, HYCC1, HCFC2, NRIP2, RSKR, FSD1L, DNAL1, NF1, KDM3A, CCDC7, ZNF525, ZNF138, RBM15, TUT4, PRR5-ARHGAP8, ICA1L, GARNL3, SSH2, C11orf65, RASGEF1B, APLF, RBM44, HIPK1, DICER1, TMOD2, SLC30A4, RIC1, MEF2A, CPLANE1, TCF20, KLF7, ARG1, WDR19, EDRF1, ZNF273, MAK, ASCC3, GOPC, AASDH, SRSF11, LRP6, MPHOSPH9, PDIK1L, RPGRIP1L, CBR4, ZCCHC7, CAMKMT, AKAP5, RASGRP1, PHACTR2, BRWD3, RIMOC1, C20orf144, PAXBP1, SPAG9, LATS1, FAM133B, TTC6, KANTR, CD80, CCDC200, HCFC1, EEA1, IPMK, TYW5, PCMTD1, ZNF585A, SRSF10, PREX2, SESTD1, ZNF660, MCTP2, PDE3B, SLFN12L, ANKRD44, ANO2, SNRNP200, ZNF562, EIF4A1, PAPOLA, MYO9A, PELI2, ARL17A, BRCA2, SLX4IP, CHD8, CCNT1, PSMG4, PCBD2, TBL1XR1, ZFP3, ZNF532, AGTPBP1, NAA15, ZNF121, ALG13, BLTP3A, ZNF117, MINDY2, PPP6R3, STEAP2, MTX3, DDX6, RSBN1L, YOD1, SLC8A1, WDR48, SYNRG, DNAH7, VN1R1, EIF4G3, TPP2, ATP9B, CACUL1, USP53, ZBTB25, ZC3H6, ZNF699, CRYBG3, ITK, IBTK, FEM1C, ZNF841, ZNF81, STAM2, MAP4K3, CBLL1, VAMP4, MEF2C, PRRC2C, CCDC141, GPBP1L1, USP48, ZMYM6, XPO4, ATXN1, AKAP9, HAUS3, PDS5B, RHOBTB3, DCAF16, SMC6, WDFY2, FAM149B1, FAM221A, OGFRL1, IPO13, ANAPC1, ZNF407, KCNAB1, ABCA5, WDR33, NCOR1, SPATA6, TDRD3, CLHC1, AHCTF1, SREK1, TBC1D5, SYNPO2, ZNF654, RABGAP1, NOL8, EDDM13, RHD, PPP2R5E, RBMS1, NAA25, DOCK11, ABCA1, RCOR3, APPL1, KLHDC10, CNTLN, SIAH1, KIDINS220, SLC38A6, XKR6, PCDHGA11, UBXN7, CEP295, RFX3, SLC9C1, ANGEL2, TTC14, EDEM3, ARFGEF1, MATR3, ZNF680, STRADA, ZNG1B, PIK3CB, FER, PTPN14, RAB22A, CREBZF, ATR, RBPJ, CC2D2A, ODF2L, ZNF623, CEP95, SACM1L, TAF1D, AKAP11, ZNF443, PLCL2, HELLS, KAT7, ZNF850, CCNT2, XRRA1, HERC1, CDC27, RFTN2, MIER1, ZCWPW2, WDR26, SHOC1, SYCP3, ZNF264, ANKRD36C, NLK, SCAPER, TANC2, WDPCP, RLIM, ATF7IP, ZBED5, AFDN, FOXP1, CPED1, MTF2, NOS1AP, ADAT2, SYNJ1, CSNK1G1, KLHL11, ZNF141, ZNF793, DYNC2I1, U2SURP, PCF11, NCOA2, MTMR9, GLIS3, CHD9, CPEB2, MBTD1, NT5C1B, IQUB, FNIP2, SPIN3, SETX, ZNF17, LAMA2, TP53TG5, RASA1, TEC, UTP15, ZNF33A, MUSK, MTERF1, FRK, GNAQ, HELB, MAP3K2, FSIP2, LRRC69, CCDC82, TRIM13, RBL1, RNF152, NFIB, RBM34, NAIP, PIGB, DYNC2H1, PTPRG, LRRC37B, ZNF789, CNNM2, HELZ, LCOR, VEZF1, ANKRD61, SMG6, GK5, UBE2W, HOMER1, CA5B, DHX15, RUNX1T1, THAP9, PHF14, ZBTB26, PDK1, DCUN1D1, PHACTR4, TPTE2, TXLNA, JAZF1, ENTPD1, IL26, KANSL1, GPSM2, MOSMO, ZNF799, AP3B1, CAPS2, UHMK1, RBM14-RBM4, TRNT1, MED23, ZYG11B, ZMYM5, CERT1, LYSMD3, USP8, WDR36, CCDC14, SPRED1, CIBAR1, GTF2A1, FAM13B, EML6, NFATC3, SENP5, ZNF518B, AQP11, RUFY3, BIRC6, CLASP2, ERICH1, NCOA3, NOTCH2NLA, ZNF714, ZNF831, MICAL3, COG5, ETAA1, ZKSCAN1, BICD1, SLC60A2, UCHL5, PIK3R1, OXNAD1, TMEM87B, PLEKHA8, S100PBP, PPFIA1, CDKL5, ANKIB1, TNRC6A, DENND6A, CCDC18, MYEF2, SRFBP1, PDS5A, METTL8, DCTN4, DCC, LRRFIP2, SLC10A1, SPDYE5, WDR35, AFF1, BLTP1, ZNF175, EXPH5, GOLGA8N, MBNL2, SACS, TAS2R10, ACAP2, SLC25A46, ANKRD36, SPICE1, TMTC3, GABARAP, FKTN, OGA, LCLAT1, SFPQ, BROX, RORA, NOL9, INO80, UNC5C, TAS2R4, KAT6A, MLANA, POMK, FANCM, PTBP3, IL15, PIBF1, ATP11C, FUBP1, RREB1, LRRC37A2, CEP57, HIPK2, ANKRD26, REV3L, SPATA1, ABL2, RAD51B, RBAK, CCSER1, BARD1, ZNF253, QSER1, CENPP, NPIPB4, ARID1B, ZNF439, PDE5A, MAP3K4, PAXIP1, INTS2, USP42, DOCK8, SAMD9L, ZNF224, KLHL27, INTS6L, TIA1, CBLB, PDC, PURA, SNRK, ZBTB34, TTC39B, EIF2AK2, CYLD, PFN1, DEFB131B, ZNF280C, TNPO1, CEP112, C3orf49, PDE7A, CCDC6, SMYD4, MICU3, FNBP4, DCLRE1C, WAC, ZNF652, DENND4A, RPAP2, BRD10, BCL2L11, NUFIP2, UBA5, OTUD6B, ATOSA, NHLRC2, ROCK1, GAN, RAD50, SMG1, NBAS, CEP162, PSME4, FMN1, ZNF84, WDFY3, ZNF528, PLEKHH2, SLFNL1, RAB3GAP2, SFT2D2, KCTD12, GPCPD1, PGR, SHOC2, MINDY4, ZNF559, RBM33, NEDD1, MBNL3, PTPRC, CGGBP1, PMS1, IFNK, PPP4R3A, ING3, TRIM38, PRICKLE2, PARP8, GCSAM, RC3H2, CCDC171, ZNF254, CEP152, ZNF493, ZNF701, LONP2, CDK13, PGGT1B, PBRM1, ARID4B, DPP8, ZNF26, EVI5, KLHL3, STK3, ATG12, SYDE2, HECA, ZBTB21, RGPD8, SPDYE6, OTUD4, CREBRF, RBM39, LRRN3, MGA, HNRNPU, RAPGEF2, SLC4A7, GABRR2, ABCC9, PXK, TSEN2, G3BP1, GIGYF2, CHIC1, ALG10, ZNF625, MEMO1, MYCBP2, SBF2, ENAH, IHO1, TMEM65, ZNF608, DGKH, TANC1, ZBTB8A, TMTC2, GP6, ICE1, ZNF292, DYRK1A, TMEM33, ZNF333, METTL15, MED13, PLEKHG1, DNM3, TASOR2, CFLAR, SPDYA, PTCD2, DPH6, RAPGEF5, SLC38A9, SPDYE21, PEX1, RCAN3, MTMR10, ZNF417, NSD1, RYR3, EOGT, ZNF587, ABCA6, RAP2A, TAF9B, RERE, MSI2, ANKRD12, NEMP2, ABCA9, TMEM170B, MYSM1, PIK3C3, MAP3K7, TENT4B, ARFGEF2, SENP6, FANCB, CNOT1, MIER3, MAPKAPK5, FGF14, GTPBP10, KMT5B, DCP1A, FAM47E, MARCHF6, COG3, C2CD3, FAM185A, MDM4, STRN3, C5orf58, ZDHHC21, MOB1B, MORC3, JAK2, TTF2, SLC35D1, ABHD18, RPS6KC1, AGO4, RABEP1, TULP4, ZNF891, XPO1, LRRTM2, TRPS1, PRKG1, CPEB4, ZNF606, TTC3, MTF1, ANAPC4, AGO2, EPM2AIP1, PRSS48, PDE8B, TCF4, TAFA2, RFXAP, ZRANB2, SEPSECS, WDR73, PRELID2, HMBOX1, HMCN1, ARHGAP12, ZSCAN29, GPR135, ZNF8, YY2, RIF1, ZBTB11, MGAT4A, WNT2B, ZNF480, GPHRB, CATSPERT, USP47, TP53BP1, TBCK, ARL13A, FOCAD, BRWD1, LRRC8B, CBX5, RUNX1, CACNA1C, MLH3, GPATCH2, LRP2BP, ASH1L, FOXO3, INPP4A, SMAD2, ZNF491, POLK, CARNMT1, ERCC4, RABGGTB, PRDM2, CCP110, LPAR6, ZNF717, NUMB, GPBP1, UBE2V1, MACF1, RNF32, ARHGAP42, NFIA, LRCH1, KRIT1, GUCY1A1, PEAK1, RAB40A, WRN, ZNF638, ANKS1B, HNRNPH1, ARID4A, DOP1A, TRIP12, UBE4A, DCUN1D3, ZNF234, GRK3, VTI1A, ARHGEF38, GCFC2, ZNF70, GOLGA8H, IRAK1BP1, TMEM260, RABGAP1L, SLC25A36, PTPRF, PPP4R2, RNF169, NAALADL2, DDI2, SUCO, ARHGAP35, CEP120, ZNF283, AGK, NABP1, PUS7L, SMAD5, PRMT9, CEP135, CRPPA, CEP128, PRRC1, TMEM184C, USP24, NR1I3, FBXW2, DOCK4, THADA, ZNF429, TTLL5, ZFC3H1, ZRANB3, USP12, GSAP, DDX47, ZNF267, ZNF354B, CATSPERE, MAGI1, ZMYM1, FAM76B, DNAAF10, PPARA, DUSP28, BNIP2, MIS18BP1, ARID5B, FBXW7, LDLRAD4, PIK3C2A, STXBP4, ANKRD36B, ERI2, SLC16A7, ABI2, ULK4, WDR27, ATP13A3, SLC12A6, YPEL2, FBXO3, USP25, ASB14, KLHDC1, ZNF12, DNAAF9, LIN54, PIK3CG, ZNF814, DIAPH2, CCSER2, TLK2, PCDHGA7, TAF2, BTBD8, TET1, RAB11FIP2, OMG, ZNF543, GNPTAB, SCRG1, FGD6, CEP83, SUPT20H, ZBTB38, RGS17, ZNF594, EML4, MPDZ, FOXN2, FBXO28, BMPR1A, LYRM7, KMT2E, AKT3, CDC14A, KCNRG, VPS36, RBM12, CLEC2D, SETDB2, DNAJB14, ZFYVE26, FAM227B, PPP4R3B, DGKE, PTK2, CDKL1, GTF2I, DIP2A, EFCAB13, RALGAPB, ZBTB37, ZRANB1, PCNX2, PZP, BTAF1, COBLL1, ZNF25, EPC2, TAB3, TRMT13, SPATA31H1, DNAH14, ATF2, ROCK2, NFXL1, ZNF44, CEP78, ZNF737, PALS1, ERBIN, ZC3H8, NFKBIZ, OGT, AGO1, ZNG1E, KLHL9, GPR52, RAPGEF6, ZNF605, SOX5, PIAS1, WAPL, FEM1B, MAB21L2, GAB1, ZC3H12C, ZC3H11A, LMLN, ATAD2B, NBEAL1, GSTCD, MAN1A2, ZNF551, METTL14, ANKFY1, ARHGAP10, STK17B, GGNBP2, PHF20L1, SGTB, CD226, GPATCH8, ANKRD13C, VPS13D, ZNF136, ZNF83, TLR6, THOC1, CCDC88A, MTHFD2L, ZMYM2, AKAP19, JMJD1C, DAAM1, CEPT1, MMS22L, SOCS5, PPM1K, INSYN2A, PAFAH1B1, RNF217, ZNF233, PHOSPHO2, CARD8, ARMCX5-GPRASP2, PRR14L, PAWR, ARMCX4, TRAPPC8, SLC30A6, COX20, WDR41, NUP58, LYST, ZBTB43, MAP3K9, MRE11, REC114, PUM2, UGGT2, PVRIG, ZNF385D, C17orf78, CDC73, SPDYE1, ZNF471, NHSL2, CEP85L, CNOT6L, MYO6, PCGF3, XPA, TOR1AIP2, ITGA4, TEX10, PAG1, ZHX3, FGD4, SPATA46, WBP2NL, KAT6B, TRIM2, CAPN7, DYNLT2, MIDEAS, MCTP1, MOSPD2, MYO5A, DISC1, TBC1D8B, PLEKHM3, ATXN3, KLHL15, BLTP3B, DMXL1, SUZ12, REST, ARB2A, KIAA1328, ZNF100, LCORL, ARID1A, TTC17, ARL13B, DTWD1, CPSF6, SMIM8, USP6NL, RALGPS2, TTC28, SHPRH, RPGR, SYNJ2BP, PRDM10, SLCO1C1, VPS54, DCAF17, DHX9, SPRTN, ZNF442, DDHD1, UHRF2, VPS13C, ZEB1, FBXO38, GDAP2, CEP350, TCERG1, CUL5, ZNF644, ANGPTL1, NAA35, KNTC1, NAPB, ACER3, ZNF800, CRBN, MBNL1, PRKD3, ZBTB6, ZBED6, BMPR2, UBN2, ZNF780A, TAMM41, PTPN12, NEU3, LRRC8C, HNRNPR, RAD9B, FAM135A, ZNF124, UTRN, SCHIP1, LRRC39, GIMAP5, CCNL1, ITSN2, VMA21, ZNF483, APC, TUBE1, GABPA, SUMO4, MAGI3, CLASP1, RNPC3, ZNF23, ZZEF1, LARP4, KDM4C, SARNP, ALG10B, KPNA5, INSYN2B, IKZF3, CRYBA1, LMBR1, MACC1, AGBL3, SPINT4, ZNF782, TRAF6, KAT2B, ZNF398, GPR174, SEC24A, RPS6KB1, ZNF507, DNAH5, ZNF518A, PCDHGA5, C1QL3, KIF2A, KLHL28, ZNF678, PLXDC2, TLK1, MFSD8, ZNF791, CLOCK, ZNF449, ZNF426, TRA2B, TEAD1, GPR82, PKD2, ACVR2B, STON1, RO60, ZEB2, SYNE3, LARP1B, PHTF2, ITCH, EXOC5, HERC4, SETD2, CEP97, SETD5, ABHD13, PTEN, ZDBF2

Column: 12931_2024_3093_MOESM2_ESM.xlsx-Sheet1-Table_S2_Univariate_and_Multivariate_analysis_for_the_identified_1470_genes
Genes (1450): MAP3K9, FAT4, CCDC7, TCF20, ALG13, ANKFY1, ERBIN, ICA1L, PTBP2, SAMD9L, ERCC6, ZNF347, TRNT1, KMT5B, OXNAD1, CEPT1, ZNF660, NOS1AP, SLC30A6, TAB3, SLC12A6, BLTP1, CNTLN, PDE5A, NBAS, KCNIP4, TBCK, ZFP3, RASGEF1B, ZNF551, SNX13, VN1R1, ZNF654, CEP152, TRA2B, ZNF8, ABCC9, PCNX2, FOXP1, CPEB3, LRP6, MAPK8, TRPC1, ZNF585B, XPO1, PREX2, ATP9B, MED13, CLEC19A, CCDC18, GNL3L, UBA6, RBM44, RSKR, ERCC6L2, PIK3R1, ZNF543, CDK13, OGFRL1, MARCHF6, HIPK3, SMYD4, DIP2B, HYCC1, TPR, RIC1, SOS2, POMK, MOSPD2, KLC1, SUZ12, SLC9C1, AGO4, CD28, ALG10, RNF217, FGD6, TMTC2, EFCAB13, IPMK, PEAK1, CERS6, ZFP28, SARNP, HECA, ANKRD36B, SRSF10, GNPTAB, ZNF678, CCDC82, LSM11, USP49, PTPN14, BROX, DHX36, TAF2, PCDH9, CREBRF, CENPP, LCLAT1, ZNG1E, ZNF398, MINDY2, RBMS1, ENTPD1, RAD50, NRIP1, ARPP19, RABGAP1L, LUC7L2, THUMPD2, USP8, RC3H2, DGKH, RCAN3, ULK4, RBM4, TAMM41, CEP43, USP45, COG3, ARHGAP12, VTI1A, KAT2B, AKT3, CLASP2, TP53TG5, MTMR10, SPIN3, TCERG1, PYGO1, MASP2, CCNL1, ZNF224, KAT7, PTPN4, ZNF680, FAM221A, SYNE2, KCNAB1, ANKRD36C, KLHL27, SLC25A46, SYNJ2BP, NEK7, TBCEL, FAM227B, TUT4, BBS1, VAMP4, ZNF831, RIF1, TACC1, GPATCH2, FEM1C, ZNF717, USP32, ZNF136, KLHDC1, GANC, ARL13B, TBC1D5, SUPT20H, ZBTB41, VPS36, GRIK1, RBPJ, DIXDC1, LRRC69, INTS6L, MBNL1, SSBP2, TULP4, MTBP, ZNF182, ABL2, TDRD3, LYRM7, ZNF674, OGT, PRR14L, LINS1, RABGGTB, ZC3H11A, PHTF1, TRIM38, ZNF426, ZNF443, RBM27, FOXJ3, ZNF714, MGA, RUNX1, RPS6KC1, SYNE3, FAM186B, GOLGA8N, SCRG1, CACNA1C, YOD1, VMA21, ZBTB34, LRRC70, NFAT5, LIN54, ARB2A, MCTP2, PHACTR4, SLCO1C1, TTC17, NEK1, TTC3, IL26, MICU3, EPM2AIP1, TNRC6A, ZNF528, RFXAP, ZNRF2, HELZ, ZNF749, EXPH5, ZNF721, MIER1, WAC, GK5, KLHL28, TEC, C5orf63, ADNP, SLC10A7, PUM1, PCBD2, DCC, KMT2E, PCNX1, VPS50, PCDHGA11, ANKRD10, USP24, ZDBF2, TMEM260, FNIP2, LCORL, B3GALNT2, BRWD1, LRRFIP2, TLK1, RHOBTB3, RBM39, WDPCP, SLC38A6, DNAH7, ZFX, ZNF532, TEX10, SETD5, DENND4A, WDR7, EOGT, ZNF587, PHOSPHO2, UBN2, DIAPH2, PAPOLA, ZNF26, PARD6B, MATR3, PDK1, METTL15, STYX, SPAG9, LCOR, KANSL1L, ZNF573, FER, NFIB, NIPBL, NAA35, GOPC, PCDHGA7, UBP1, WDR19, MLH3, CLHC1, PDS5A, SOCS5, TTN, CEP68, DNAH14, HNRNPU, RNPC3, ZNF518A, MAN1A2, PBRM1, GNAQ, GRK3, CPEB4, CNOT1, SCLT1, CCNT1, ANGPTL1, ZNF354B, PURA, ZNF585A, FSIP2, HECTD4, CD226, LONP2, IL15, PHACTR2, REV3L, MKLN1, MMS22L, PDE7A, SMIM8, FAM135A, TAS2R20, YTHDF3, SAMD12, FAM133B, OR2A7, ZNF493, CRYBG3, CLEC2D, ZNF724, POU2F1, PRDM5, RP1, DTWD1, DNAAF9, GTPBP10, CYP3A7, ARHGAP42, SLC30A7, MOB1B, MYCBP2, GUCY1A1, RASAL2, ZNF33A, ABCA1, PPFIA1, GSAP, EPB41L4A, ACVR2B, TLR6, ZNF841, KLF12, VPS54, MACF1, NFKBIZ, PPP2R3A, STXBP4, ZNF226, PRICKLE2, TCP11L2, UNC5C, ZNF737, TMEM33, MEF2A, NAA15, VHL, ZNF638, NOL8, USP48, RGPD8, SMAD5, RABEP1, RLF, TPP2, HERC1, BTAF1, WDR37, GP6, N4BP2L2, WDR26, STK17B, KLHL11, KLHL3, C3orf49, USP12, ARID1A, RIMOC1, RBM33, DENND6A, NUDT13, METTL14, USP25, ABCA5, RERE, TRIM2, CBLB, IL6ST, CREBZF, NBEAL1, RYR3, TANC1, MYO5A, PTPRG, PEX1, UBE2W, PACRGL, BNIP2, CACUL1, FMN1, GAB1, TTC39B, BRD10, THRAP3, GPATCH8, SNCAIP, CCP110, MLANA, NOTCH2NLA, UHRF2, NT5C1B, PIK3C2A, KDM3A, DYNC2I1, AKAP9, GPR18, ZNF83, DAAM1, RAB40A, ZC3H6, RELCH, DOCK7, TET3, PTBP3, SPATA1, TAS2R5, OTUD4, APPL1, ZBTB33, TTF2, TTC28, PAG1, GPRIN3, SSH2, ZKSCAN1, PKD2, PRRC2C, ERI2, ZNF84, WAPL, PRKCE, ZC3H8, GPBP1L1, RNF169, ERICH1, DENND1B, UHMK1, RAPGEF6, TRMT13, PGGT1B, PAXIP1, HAUS3, FBXW7, RBM25, ATG2B, MIOS, SPATA31H1, TTC6, PGR, RNF212B, LATS1, SF3B1, WRN, NPAT, ZNF491, TAF1D, ZDHHC21, RAPH1, CLIP4, RNF213, PSME4, MAN2A1, HIPK1, TMEM65, ARID4A, LRRC37A2, QKI, RBMS3, SPATA9, IKZF1, GSTCD, MPDZ, ANKRD44, CYP20A1, CDC14A, IHO1, ATG12, IKZF3, MCTP1, SLX4IP, CEP162, PM20D1, LRRC37B, SP3, ZFP30, KIF2A, SUGP2, ZBTB10, KLHL9, RO60, LRCH1, CHIC1, SMYD3, MGAT4A, ZNF772, LRRC39, UTP15, MYEF2, CPED1, AP3B1, TAF9B, RASGRP1, KLHL15, BARD1, WDR48, SLFN12L, INO80, NCOR1, RSBN1, SETD2, PAWR, BMPR1A, STEAP2, PUM2, MARCHF1, ARL17A, KIAA0753, ITSN2, ASB14, CD80, DUSP28, ZRANB2, PLEKHA8, PIK3CA, PJA2, ADAT2, RPS6KB1, JMJD1C, TMX3, MTOR, NHLRC3, SNRNP200, DYNC1LI2, GTF2A1, CC2D2A, UBE2V1, TMTC3, HERC4, G3BP1, CCSER1, LRRTM2, ARR3, PGAP1, ZBED5, BRWD3, SHOC2, KLF7, TRIP12, SHPRH, ATXN1, CCDC14, CEP295, MAP3K4, GAPVD1, NAALADL2, THADA, NAALAD2, RALGPS2, TMEM161B, BIRC6, NAIP, DMXL1, HIPK2, GDAP2, ZNF107, CAPS2, PDE3B, MPHOSPH9, FAM185A, CEP192, ERCC8, CDKL1, ANAPC4, CCNT2, MAGI3, GABARAP, S100PBP, LTB4R2, ATF7IP, ANKDD1A, PRKG1, RSF1, MDM4, NAPB, FBXW2, RPS6KA5, SLC38A9, ZNF799, ZNF780A, ZNF283, SEC24A, CEP57L1, XIAP, ZNF25, MFSD8, MAK, RALGAPB, ZNF559, ZNF484, MBNL2, CCDC6, ARID4B, SLC35F5, LRRN3, MEF2C, RAD51B, MSI2, ZZEF1, SREK1, CAMKMT, ENAH, AKAP5, CEP120, AGBL3, CATSPERE, DCAF16, ZSCAN32, SPATA46, TAS2R10, ZNF385D, SYNJ1, FAM199X, HACD4, TRAF6, ZNF92, ZMYM6, PHF6, MED23, CYLD, ITGA4, GOLGA8A, ESCO1, CCDC102B, RNF32, ATP11C, TXLNA, KRIT1, CEP85L, RNF152, ZNF233, BMPR2, TUG1, SPDYA, PWWP2A, ABI2, KDM4C, NUMB, LRBA, FBXO3, KPNA6, ZNF91, CNOT6L, RNF38, WDFY2, CGGBP1, ANKRD17, BLTP3B, ZMYM1, PHF14, TRAPPC8, JAK2, METTL8, SEPSECS, OR10AD1, AFF1, PHLPP2, MIS18BP1, SENP5, GABPA, SLC8A1, PRRC1, GSK3B, CELF1, PMM2, RABGAP1, PRMT9, RSRC2, PPARA, LENEP, ANGPTL3, ZFP69, DIP2A, SF3A1, CRBN, TLK2, PCDHGA5, TP53BP1, C20orf144, SMG6, SENP6, GPSM2, TOR1AIP2, MYSM1, UCHL5, GIGYF2, DICER1, PLSCR2, ZNF441, DHX15, ZNF12, FEM1B, ZCCHC7, USP42, CHD6, VMP1, TARBP1, CCSER2, NR3C1, BPTF, TTC14, DPP8, LIFR, AGO1, EXOC5, QTMAN, ZNG1B, PPP4R3A, PRKD3, EPC2, SCYL2, CEP350, USP31, ZNF878, TEAD1, CEP57, PTEN, NABP1, ZNF555, PELI2, TRPS1, CA5B, MAPKAPK5, GPRASP1, CCDC171, ZNF234, TUBE1, FCHSD2, QSER1, DNAJC16, SLC30A4, RAB22A, WDR20, AASDH, ZNF264, ARHGEF12, FRYL, ARID5B, FSD1L, ZNF81, EPB41, GON4L, ARMC8, ATAD2B, CD160, ZNF439, INSYN2A, CAPN7, MICAL3, CIBAR1, UBR5, CCDC39, RUFY3, DGKE, ZNF652, SETDB2, U2SURP, PDIK1L, SRFBP1, TSTD2, LARP4, ODF2L, TTBK2, LAMA2, AKAP19, MOSMO, GCSAM, ING3, NEU3, DCTN4, SRPK2, AGTPBP1, HOMER1, MBNL3, MRE11, KCTD12, ZNF793, PALS1, LDLRAD4, DOCK11, ATAD5, WNT2B, MECP2, CUL5, RAD9B, ZNF280C, PIK3C3, ANKRD61, DPH6, ZNF106, PPP4R3B, PP2D1, COX20, AFTPH, TSEN2, LRRC8C, PDC, STARD9, ANGEL2, ATR, SYNRG, ZNF701, GPHRB, RREB1, ZNF429, CHORDC1, GNRHR, EIF4A1, CNOT6, MCC, C21orf91, STON1, LNPK, SECISBP2, ANO2, ZNF155, INTS2, RBAK, TAF1, KIAA0232, PCDHGA6, ZNF540, SNTB2, HCFC2, IQUB, SLFNL1, ARAP2, SLC9B1, ZC3HAV1L, STK3, ZBTB6, USP6NL, KCNRG, MAP3K1, PTGDR, DST, LRRC37A, LNPEP, ZMYM2, HMCN1, RAB8B, SPINT4, ZNF791, SWT1, ZBTB38, ANAPC1, XRRA1, ZNF449, RPGRIP1L, CCDC200, MAP4K3, RICTOR, DCP1A, TNRC6C, MSS51, THAP6, RBM12, ANKRD13C, CARD8, DCUN1D1, MINDY4, MLYCD, TBL1XR1, CDC73, DCLRE1C, PRDM10, EPS15, TCF4, EDDM13, NCOA3, N4BP2, ARG1, CLASP1, CRYBA1, CBLL1, NR1I3, SMAD2, USP53, CHD8, KATNAL1, TYW5, ATF2, ATOSA, PUS7L, YY2, THAP9, ZNF292, ZCWPW2, GARNL3, SFT2D2, NEDD1, ITCH, STRN3, SPDYE1, ACAP2, DDX6, MAGI1, LMBRD2, ZMYM5, OGA, CPLANE1, FGF14, CSNK1G1, ZNF625, FAM228B, KANSL1, ZNF253, DYNC2H1, ZBTB37, ZNF605, ZNF354C, CBR4, GLIS3, SMARCAD1, ANK3, RFX3, GPR52, SACM1L, PAPOLG, DNAJC27, FGD4, BNC2, PCGF3, CCNJ, PIAS1, ZC3H7A, LRRC8B, SMCHD1, ZNF736, PVRIG, SOX5, PPP6R3, SLC60A2, UBR4, RAP2A, SLC10A1, HOOK1, UTRN, APLF, MYO6, KCNMB3, PHTF2, ARFGEF2, JAZF1, ABCA9, GPCPD1, ZNF514, FOCAD, ZNF407, ZNF138, FAM120B, GAN, DHX9, PARP8, LHX4, KANTR, BTLA, ZSCAN20, TBC1D32, SPDYE5, BTBD8, USP37, SNRK, KIDINS220, AGK, MIB1, MIER3, KPNA5, AGGF1, SLC26A8, RC3H1, WDR35, HAUS6, RAPGEF5, PTPRJ, TMEM184C, C5orf58, HMBOX1, DOP1A, SBNO1, GUCY1A2, WDFY3, LARP1B, SPMIP2, XKR6, SCAPER, TBC1D9, USF3, PLEKHA3, NUP58, DISC1, ZNF333, HCFC1, C17orf78, ZBED6, SLC2A13, HNRNPH1, PRDM2, DDHD1, ZNF44, C1QL3, PPP4R2, ZNF789, WDR73, AQP11, MEMO1, NAA25, PZP, DYRK1A, RHD, OMG, CA1, SYCP3, NHLRC2, ZNF507, ZEB2, SMG1, ARL5A, RAB11FIP2, ELK4, PMS1, PCMTD1, ASCC3, YPEL2, STX6, ALG10B, ATP13A3, CEP135, OTULIN, ABHD18, ZNF23, ETAA1, IGIP, DYNLT2, ZC3H12B, PAFAH1B1, ZNF718, SIKE1, PFN1, ZNF606, VEZF1, PRKCH, VPS13D, RBL1, CRPPA, TXK, CARNMT1, SCYL3, PHF20L1, ZNF608, CNNM2, SOS1, LRRC19, ICE1, FUBP1, FAM149B1, GCFC2, ANKIB1, HEATR5B, LPAR6, ANGPTL7, INPP4A, PLEKHH2, ARID1B, EIF4G3, RPGR, GXYLT2, STAM2, ABHD13, SHOC1, ZFC3H1, SCLY, SIK3, CHD7, RLIM, LTN1, RGS17, SPATA6, FAM76B, LYST, IFNK, PIBF1, TAFA2, MORC3, AKAP11, ARHGAP10, SYNE1, NHSL2, FNBP4, VWA8, WDR27, NFXL1, ZNG1A, PSD3, ZNF17, GOLGA8H, CDKL5, UGGT2, SLC4A7, SLC16A7, CCDC141, FOXO3, SPDYE21, ZNF594, VPS13C, CLOCK, ZNF483, WDR33, MBTD1, DNAH5, ZNG1F, KLF8, RBM28, ZBTB8A, NRIP2, GPR82, HACE1, ZNF471, MCM9, SETX, GABRR2, EDEM3, ZNF100, WASL, RBM34, PAXBP1, HELB, ERCC4, CEP95, USP9X, CBL, DNAL1, FANCB, ZRANB1, STK4, RUNX1T1, RAD54L2, ARHGAP35, CEP97, CCDC88A, MAB21L2, TBC1D8B, ZNF782, IKZF2, ZSCAN29, TANC2, ZMYM4, RPAP2, PTPRC, VCPIP1, GGNBP2, ZNF207, STX7, ABCA6, FBXO28, ROCK1, DOCK8, NAF1, DCAF17, RORA, RAPGEF2, FAM13B, FAM47E, ZNF562, TMEM170B, RBM41, SLC5A3, PRELID2, ZNF699, NLK, FNDC3B, DOCK4, NOL9, TPTE2, ZBTB11, MTX3, ZNF70, PIGB, ZNF525, XPA, AHCTF1, SLC25A36, BCL2L11, PCF11, SH3D19, ARHGEF38, SMC6, PTPRF, COBLL1, EIF2AK2, DNAJB14, CSGALNACT2, DEFB131B, NPIPB4, ZNF117, CDC27, MACC1, FRK, TENT4B, APC, SBF2, MUSK, FKTN, NOXRED1, PPP1R12B, GPR135, RFTN2, LRP2BP, ZNF442, SYNPO2, C9orf72, ANKRD12, USP3, KLHL24, SESTD1, CBX5, LMLN, ZNF254, ZHX3, RCOR3, EXOC4, ZBTB20, CEP112, PDS5B, ANKRD26, TMOD2, SCHIP1, NCOA2, PIK3CB, NSD1, TLR1, NGLY1, ASH1L, ANKS1B, SYDE2, SLC35D1, ZNF529, ZNF273, MYO9A, PDE8B, C2CD3, TMEM170A, ARMCX4, ZNF480, GPR174, POLK, CFLAR, UBXN7, ZNF169, SPRTN, ZFYVE26, ZBTB25, WDR41, PPP2R5E, CDK17, EML4, CPSF6, EEA1, ZNF587B, KLHDC10, TRIM13, SGTB, DOK6, ZNF141, SIAH1, SPDYE2, ZNF623, DNAAF10, IRAK1BP1, ZYG11B, PSMG4, SPDYE6, CATSPERT, ITK, ZMAT1, MTF2, MTMR9, RBM12B, AFDN, KAT6A, ZNF175, REC114, XPO4, CEP78, AGO2, SUCO, PTPN12, CEP128, CERT1, PTCD2, PLCL2, ZBTB43, POLQ, HELLS, RTEL1, CYP7B1, TMEM87B, ZNF124, PPM1K, DDI2, NOM1, CAMK4, BICD1, UBA5, EVI5, UBE4A, MAML2, ZNF891, ZGRF1, ACER3, SFPQ, PIK3CG, MAP3K2, C11orf65, EDRF1, TNPO1, THOC2, FANCM, CWF19L2, ZNF121, RYBP, CPEB2, NEMP2, CHD9, MAP3K7, TAS2R4, DDX3X, ANKRD36, ROCK2, FOXN2, GIMAP5, BACH1, NUFIP2, IPO13, COG5, LMBR1, ARFGEF1, EML6, DNM3, CHD4, NFATC3, AMMECR1, KNTC1, WDR36, NCBP1, ARHGAP8, SACS, PLA2G2C, ZNF417, SNAPC3, ZEB1, HNRNPR, KAT6B, USP47, MTERF1, DENND4C, PLEKHM3, TFEC, BRCA2, ARL13A, GTF2I, TASOR2, WBP2NL, ATXN7, ZNF518B, LYSMD3, TTLL5, SCAI, IBTK, REST, MIDEAS, DCUN1D3, THOC1, PLEKHG1, STRADA, ATG14, ZNF814, GEN1, NFIA, ZNF790, SNX27, ATXN3, RBM15, ZRANB3, ZNF644, BLTP3A, RAB3GAP2, MTHFD2L, ZNF800, ZBTB21, ZNF267, PLXDC2, SRSF11, NF1, SUMO4, GPBP1, ZNF700, FBXO38, TIA1, ZBTB26, SPRED1, ZC3H12C, AVL9, SMAD4, SPICE1, PRP4K, PTK2, ABCA10, DCUN1D4, TET1, KIAA1328, RASA1, MTF1, CCSAP, RSBN1L, ZNF850, SGIP1, CCDC30, PRSS48, PXK, INSYN2B, FARP2, OTUD6B, KRABD5, DDX47, CEP83
